Paper: PMC12562397
Gene lists read by software from the paper's tables and supplementary files (Rummagene). Names were converted to human gene symbols, whatever the organism studied; row order is not kept.

Column: ijms-26-10170.nxml-Table_10-Asymptomatic
Genes (10): HLA-B, HLA-C, NFKBIA, RPL10, RPL13, RPL41, RPS11, RPS18, RPS27, RPS29

Column: ijms-26-10170.nxml-Table_10-Mild; ijms-26-10170.nxml-Table_10-Severe
Genes (10): CXCL8, FOS, HLA-A, HLA-B, HLA-C, NFKBIA, RPL41, RPS11, RPS27, RPS29

Column: ijms-26-10170.nxml-Table_10-Critical
Genes (10): CXCL8, FOS, HLA-A, HLA-B, HLA-C, HLA-E, NFKBIA, RPL41, RPS11, RPS27

Column: ijms-26-10170.nxml-Table_11-Rank
Genes (35): ACTN1, ACTN4, ATP6V0B, ATP6V0C, CCL5, CD3D, CD3E, CD4, CD79A, CXCL8, FCGR2A, FCGR3A, H2AC6, H2AZ1, H2BC12, IFNGR2, IL1B, IL2RG, IL4R, ITGB2, JUN, LTB, MACROH2A1, PTPRC, RELA, RFXANK, SNRPB, STAT3, STAT6, TAP1, TAP2, TCIRG1, TGFB1, TLR2, ZAP70

Column: ijms-26-10170.nxml-Table_11-Asymptomatic
Genes (36): ATP6V0B, ATP6V0C, CCL5, CD3D, CD3E, CD4, CD79A, FCGR2A, FCGR3A, FCGR3B, FOS, H2AC6, H2AJ, H2AZ1, H2BC12, H2BC4, ICAM1, IFNGR2, IL1B, IL2RG, IL4R, ITGB2, JUN, MACROH2A1, PTPRC, RELA, RFXANK, SNRPB, STAT3, STAT6, TAP1, TAP2, TCIRG1, TGFB1, TLR2, ZAP70

Column: ijms-26-10170.nxml-Table_11-Mild
Genes (36): ACTN1, ATP6V0B, ATP6V0C, CCL5, CD3D, CD3E, CXCL8, FCGR2A, FCGR3A, FCGR3B, H2AC6, H2AZ1, H2BC12, H2BC4, ICAM1, IFNGR2, IL2RG, IL4R, ITGB2, JAK3, JUN, MACROH2A1, ORAI1, PTPRC, RELA, RFXANK, SNRPB, STAT1, STAT3, STAT6, TAP1, TAP2, TCIRG1, TGFB1, TLR2, ZAP70

Column: ijms-26-10170.nxml-Table_11-Severe
Genes (36): ACTN1, ATP6V0B, ATP6V0C, CD3E, CXCL8, FCGR1A, FCGR2A, FCGR3A, FCGR3B, FOS, H2AC6, H2AZ1, H2BC12, H2BC4, ICAM1, IFNGR1, IFNGR2, IKBKG, IL2RG, IL4R, ITGB2, JAK3, JUN, LTB, MACROH2A1, ORAI1, RELA, RFXANK, STAT3, STAT6, TAP1, TAP2, TCIRG1, TGFB1, TLR2, ZAP70
